Source: Rummagene, which extracts columns of genes from supplementary tables. Genes are given as human symbols even where the study used another organism, and not in the table's order.

Genes (23): CAMP, CCL17, CCL20, CCL22, CCL27, CCL3, CCL5, CCL7, CERS6, CXCL8, FLG, GAPDH, IFNA2, IFNB1, IL18, IL1A, IL4R, IVL, RNASE7, RPL13A, S100A11, S100A7, TSLP
Column: ccid-9-421.nxml--Gene_symbol
Caption: Polymerase chain reaction primer sequences and amplicon lengthTSLPIL1AIL18IFNA2IFNB1IL8CCL3CCL5CCL7CCL17CCL20CCL22CCL27IL4RCAMPRNASE7S100A11S100A7CERS6IVLFLGGAPDHRPL13A

Paper: PMC5108493
